Paper: PMC4410173
Source: Rummagene, which extracts columns of genes from supplementary tables. Genes are given as human symbols even where the study used another organism, and not in the table's order.

Column: CroatMedJ_56_0145.nxml--Target_identifiers
Caption: The total number of identified genetic variants in the targeted genomic region was 27 (**Table 3**)  List of all identified variantsCSF1SQSTM1TM7SF4TNFRSF11BVCPOPTNTNFRSF11A
Genes (6): CSF1 OPTN SQSTM1 TNFRSF11A TNFRSF11B VCP

Column: CroatMedJ_56_0145.nxml--Target_identifier
Caption: The total number of identified genetic variants in the targeted genomic region was 27 (**Table 3**)  List of all identified variantsCSF1SQSTM1TM7SF4TNFRSF11BVCPOPTNTNFRSF11A
Genes (7): CSF1 DCSTAMP OPTN SQSTM1 TNFRSF11A TNFRSF11B VCP
